Paper: PMC4377510
Gene lists read by software from the paper's tables and supplementary files (Rummagene). Names were converted to human gene symbols, whatever the organism studied; row order is not kept.

Column: SARCOMA2015-839182.nxml--Unnamed_0
Caption: (b) Metabolismlog2-fold CchangeCYP11A1CYP21A2CYP24A1CYP26A1CYP27B1CYP27C1CYP2A13CYP4B1CYP4F12CYP4F2CYP4F3CYP4F8CYP4X1CYP7B1FMO1FMO2FMO3FMO6PGPX8GSTA1GSTA2GSTA4GSTT2GSTT2BNAA11NAT8UGDHUGGT2UGT2B11UGT2B17UGT2B28UGT3A2
Genes (13): ADAMTS16, ANO4, HAPLN1, HOXB9, IGF2BP1, KIAA1549L, MAGEC2, MARCHF4, MMP1, MUC15, SLCO1B3, SOX11, ST6GALNAC5

Column: SARCOMA2015-839182.nxml--Symbol
Genes (31): CYP11A1, CYP21A2, CYP24A1, CYP26A1, CYP27B1, CYP27C1, CYP2A13, CYP4B1, CYP4F12, CYP4F2, CYP4F3, CYP4F8, CYP4X1, CYP7B1, FMO1, FMO2, FMO3, GPX8, GSTA1, GSTA2, GSTA4, GSTT2, GSTT2B, NAA11, NAT8, UGDH, UGGT2, UGT2B11, UGT2B17, UGT2B28, UGT3A2
